Paper: PMC11686008
Source: Rummagene, which extracts columns of genes from supplementary tables. Genes are given as human symbols even where the study used another organism, and not in the table's order.

Column: 41598_2024_Article_83788.nxml-Table_6-Function; 41598_2024_Article_83788.nxml-Table_10-Function; 41598_2024_Article_83788.nxml-Table_11-Function; 41598_2024_Article_83788.nxml-Table_12-Function
Genes (10): F2 F10 F5 F12 F9 F8 F7 ATP5PF F11 F3
